Gene lists read by software from the paper's tables and supplementary files (Rummagene). Names were converted to human gene symbols, whatever the organism studied; row order is not kept.

Genes (11): METTL4 METTL16 WTAP ALKBH5 DNMT3A METTL3 METTL14 HEMK2 ZC3H13 FTO ALKBH1
Column: fonc-13-1290330.nxml--6mA_m6A_Enzymes

Paper: PMC10749975
